Paper: PMC6712867
Source: Rummagene, which extracts columns of genes from supplementary tables. Genes are given as human symbols even where the study used another organism, and not in the table's order.

Column: 13148_2019_717_MOESM13_ESM.csv--UCSC_RefGene_Name
Caption: additional information (Additional files 4, 5, 6, 7, 8, 9, 10, 11, 12 and **13**)  Table S11. pickCompProbes reference library probes using filtered combined reference. (CSV 368 kb)
Genes (221): TNIP3 CDK19 IFT140 CNP MAML1 CD226 SH3GL1 ACTN4 RNASET2 MICAL2 PPP3CC TOP1MT S100A12 CACUL1 NADSYN1 IFNG MPI AKNA RTKN2 SPIDR KIF13B SORL1 PAG1 WDR20 AUH ANXA4 SFT2D3 ZNF496 SCN11A KRT36 ARHGAP45 CD28 CHSY1 CXXC5 CHI3L1 MFSD6 BIN3 SEMA5B DYRK4 PDE11A IL7R B2M CELSR1 DHODH ZBTB38 D2HGDH EIF4G3 JARID2 CRTAM INPP5A POU2F2 DRGX ANKRD28 UAP1L1 TG RGCC CD2 ANKFY1 MAN1C1 PRKD3 MTMR10 ANKRD11 SBF1 RAB7A CD300E PRTFDC1 OLFM4 SIK2 FSIP1 TNFRSF1A TRIM8 SRBD1 SPMIP4 EIF3G OLR1 SF3B3 CALR FAM120B RGL1 BCL6B ZBTB7B XXYLT1 PTGFRN PLD6 OXNAD1 TSGA13 EXOC2 LPCAT1 C11orf42 LGR4 ARG1 SLC51A PITPNM2 ANKRD33B DENND3 ZFYVE28 PLXND1 THBS1 KCMF1 TRMT10C STAB2 CD248 TMEM87A PARP1 FBXL4 CHST15 ZNF589 RORC FGD2 IL18RAP ZSWIM6 RPS3A HERC2 HMGN4 PIEZO1 RCBTB1 TIMP2 FRMD8 ST6GALNAC1 EPHB3 CCL18 IDO2 LYRM9 MAML2 ARID3B PCYOX1 CCR1 KIAA0319L MTSS1 ARID3A CD8A MYO1D SH3PXD2B PCSK5 AEN CARS2 TRIO CYRIA ZC3H3 ZNF721 FCRLA SKI LCN8 BAHCC1 NLRC3 TBPL1 ERICH1 BLK FAR1 RGS6 PDE4D TIMELESS UACA C2CD2L EPGN SLC9A9 MVB12B GALNS DAB2IP HDAC4 GZMH ITGAX KLRB1 C1GALT1 MED9 IFI44L LCN2 FYCO1 CPSF3 ZBTB12 PHRF1 LRP5 INPP5J ASCC1 LRIG1 DIP2C DIP2B ACAD8 TAP1 KCNJ12 IQGAP2 FASLG DCANP1 FOXP1 EHD4 MPO SLFN13 SLC27A1 PANK4 LRRC74A DCP2 ARHGAP15 ZNF106 KLF7 MACC1 LCP2 PER3 TSNARE1 ITPKB BTD ATP10A KDM2B PPM1F CARD11 CGNL1 DCHS1 SFXN5 IGF1R MCF2L2 C19orf38 POLR2E HS3ST3B1 ACSM5 SAMD8 SLC25A46 SLC12A7 HAPSTR1 CCDC146 TBCD RUNX3 UBE2O

Column: 13148_2019_717_MOESM14_ESM.csv--UCSC_RefGene_Name; 13148_2019_717_MOESM9_ESM.csv--UCSC_RefGene_Name
Caption: K EPIC arrays, as the ideal number of probes for UCB deconvolution (Additional file **14**)  Table S12. IDOL reference library probes using filtered combined reference. (CSV 350 kb)
Genes (216): DAB2IP KIF13B CDR2 WDR20 DCANP1 CCR1 CPSF3 CCNH D2HGDH MORC2 NOTCH4 INPP5A ZFYVE28 JARID2 DCAF5 CHSY1 RCBTB1 RNF14 FSIP1 ERICH1 ZBTB38 DCP2 BCL6B TMEM87A LRP5 CCDC146 ARHGAP15 MTSS1 PANK4 PDE4D ARID5B ZC3H3 RORA CALR DIP2B CTNNA1 XCL2 ARID3B HECW2 NLRC3 RTKN2 STAB2 SBF1 TNIP3 BTD CD40LG ACAD8 MCF2L2 FBXL4 CARD11 PHRF1 TBX21 FADS3 MFSD6 HACE1 XRCC5 UNKL LGR4 SAMD8 PITPNM2 POU2F2 TBCD SEMA5B GALNT12 AP3S1 KLRB1 RNF141 SCN11A BIN3 PI3 ZNF106 MTMR10 MAML2 PPM1F CYRIA CARS2 RGCC CPEB3 STK38L SH3PXD2B RNASET2 EFHD2 PLXND1 LCN2 SLC51A ENO1 ITPKB TBPL1 MVB12B CELSR1 AXIN2 MAML1 HEXA DPYSL2 GALNS GPAT4 C19orf38 SFXN5 ZSWIM6 PCSK5 PLEK HAPSTR1 CD28 NISCH HDAC4 CD8A MYO1D SLC27A1 USP47 TRABD2A GAS7 ANKRD33B GALNT7 SPIDR GZMH EPHB3 RAB7A AUH RORC PYM1 IFI44L UAP1L1 TNFAIP6 GRK5 PLD6 CD248 FAM107B CHD7 TIGIT PARP1 OXNAD1 ANKFY1 FRMD8 SORL1 CHI3L1 ILDR1 CD3E PRTFDC1 FAR1 KCMF1 EIF4G3 CCDC57 RGS6 ATP10A EPGN CGNL1 DYRK4 CFAP92 ACSM5 MACC1 SRBD1 MICAL2 AGK FGD2 C11orf42 PER3 PPP3CC PRKD3 HLA-DOB SPMIP4 KRT36 PIEZO1 VSTM1 DHODH LPCAT1 EHD4 ACTN4 HMGN4 TRMT10C TIMELESS TG ITGAX IFNG DENND3 FUT4 ZBTB12 MOB3A CRTAM PDE11A ARG1 SLFN13 TRIO FAM120B ZNF496 CD84 LCN8 CBL C2CD2L IL19 SFT2D3 KLF7 FCRLA ANXA4 LYRM9 AKNA DCHS1 CCL18 LRIG1 TSNARE1 IDO2 ARL3 IQGAP2 UACA OLR1 TAP1 CACUL1 MAN1C1 CERS6 BLK TM4SF4 ANKRD28 IL18RAP CD300E CD226 UBE2O CHMP7

Column: 13148_2019_717_MOESM16_ESM.csv--UCSC_RefGene_Name
Caption: individually and combined, are summarized in Fig. 3 and presented in Additional files 15, **16**  Table S14. Cell estimates precision using pickCompProbes and the filtered references. (CSV 323 kb)
Genes (202): SNRNP70 ZBTB38 CD300LB TMEM184B VPS26C IL2RB TNIP3 DYRK4 RPA3 ADAP1 PRPF38B NANOG TBCD GZMB EHMT1 GP5 COX14 THBS1 KLF13 OAZ1 FCRLA LMBRD1 SACK1H ARHGAP10 SP6 FYN NKTR SBF1 C11orf16 CD180 APMAP VWA7 DTHD1 BCL6 N4BP3 BRD1 FTO PLD6 HIVEP1 LIAT1 CD248 ZC3H7A MAML2 GNPTG LSM2 CMPK2 RSPH3 B3GLCT XCL2 C3orf52 JARID2 CAMTA1 CHMP7 ITPRIP HERC2 ANKRD44 TMPRSS9 INPP5B ARID3A GZMA NDUFC2 SFSWAP POLRMT CGNL1 C6orf62 ACTL9 CD8A SOAT2 LOXL1 PSTPIP2 NUDT19 TBC1D9 CRISPLD1 ZNRF3 EPHA4 TNRC6B TNFRSF13B RAB8B EIF3G ZBTB7B RCAN2 ERICH1 SLAMF6 ZNRF1 CCDC106 ARFGEF1 STOML1 TESMIN ZNF608 IRS1 EFNB2 FNBP1 RBBP8NL HSPB6 MYO16 JAKMIP3 KAT6B SLC25A46 CCDC57 HLA-DRA HAPSTR1 ZBTB32 KCTD10 ATP10A ZBTB12 DIP2C SEMA5B HDAC4 PDE7B RASAL3 KCNIP1 ST6GALNAC1 WDR37 CA8 PHC3 RORA ARHGAP31 SYPL2 SCNN1A HIP1 ZNF783 LPIN1 LRRFIP1 PTDSS2 ARG1 AP1S3 TP73 TRIO CHRNA6 WWOX CARD11 SPIDR SIRT5 TRRAP CD160 CFDP1 GRAMD4 STAG3 ACSM5 HEXD TTC38 GK5 IL18RAP BRCA2 CCDC24 JAK1 MYO1D H4C16 EVL ACOXL RIPK1 ZNF786 PPP1R2 PLXNA2 CCL25 PIK3CD NAB2 CD226 TRPM1 TSBP1 DUSP7 FNBP4 ZBTB2 TRIM8 SCAMP2 PLOD1 TSNARE1 VNN1 CALCOCO2 BCL3 HLA-DOB ANKRD6 XCL1 ARHGAP42 LOXL2 SIAH2 PRRC2B PLAAT4 TMEM63A ACKR3 MAP2K2 SLC9A9 MTSS1 PAX5 NIBAN1 CYRIA KCNA3 EHF PAG1 ECE1 KIF13B CDHR2 IRAK2 SLC47A1 SPIRE2 ADORA2B SLC12A7 NRROS CRIM1 ANKRD11 FGR RIN3

Column: 13148_2019_717_MOESM8_ESM.csv--UCSC_RefGene_Name
Caption: were performed in a test dataset (n = 24) consisting Gran, Mono, Bcell, CD4T, CD**8**  Table S6. pickCompProbes reference library probes using raw combined reference. (CSV 370 kb)
Genes (219): ZFYVE28 LPCAT1 LCN2 STAB2 TIMP2 DGKA WDR20 TAP1 PANK4 ZNF589 KLF7 DHODH C19orf38 ANXA4 ZNF106 GZMH HDAC4 MICAL2 NADSYN1 CPSF3 EHD4 ERICH1 BLK THBS1 ZHX2 SH3GL1 CDK19 RNASET2 RAB7A ARHGAP42 LGR4 LCN8 ZSWIM6 JAK1 ZNF721 MED9 IFNG CCR1 TMEM87A TBPL1 C11orf42 CHI3L1 SPMIP4 RGL1 PAG1 MAML1 IFT140 PPP3CC TRMT10C PARP1 SKI DAB2IP CGNL1 TNIP3 SRBD1 LRP5 MYO1D CHST15 KLRB1 ANKRD11 KIAA0319L MMADHC MAN1C1 CHMP7 FGD2 FGR HMGN4 DCANP1 FASLG DYRK4 IL18RAP GOLGA3 CD300E ACTN4 KCMF1 EIF3G PDE4D ZNF496 CBL RCAN3 OLFM4 BAHCC1 LRRC41 LYRM9 C2CD2L MVB12B COA1 SORL1 SAMD8 CALR LRIG1 ARHGAP15 XXYLT1 DIP2C GALNS OLR1 CD226 JARID2 LRRC74A TSGA13 FYCO1 HERC2 ZBTB12 RPS3A IDO2 TRIO RCBTB1 ARID3B ANKRD33B HECW2 PHRF1 SCN11A D2HGDH CHD7 MFSD6 PYGB IL7R CCL18 BCL6B POU2F2 SLFN13 KRT36 AKNA FAM120B FOSL2 ACAD8 SH3PXD2B TSNARE1 SFT2D3 LCP2 AUH MCF2L2 GRN ST6GALNAC1 FSIP1 ZBTB38 PKHD1L1 ZC3H3 CARS2 SEMA5B PLAA RTKN2 FRMD8 CCDC146 PIEZO1 SFXN5 GAL3ST4 ATP10A PER3 RGS6 DIP2B AP3S1 IFI44L C1GALT1 FAR1 ANKFY1 UAP1L1 SLC9A9 SIK2 PPM1F SLC51A INPP5J KCNJ12 TOP1MT SLC27A1 FCRLA CD8A CXXC5 ANKRD28 RPS6KA1 CA6 EPHB3 BTD PCYOX1 FBXL4 UBE2O INPP5A PLXND1 ARMC2 NLRC3 PRKD3 S100A12 PCSK5 CARD11 CYRIA KIF13B DCP2 CPEB3 RASSF3 WNK1 CD28 RORC HS3ST3B1 STIM1 DRGX DEFB129 ACSM5 PLD6 EIF4G3 MTSS1 MPI PRTFDC1 ARG1 DENND3 UACA STX18 PDE11A CNP CELSR1 TG MAML2 ASCC1 PITPNM2 OXNAD1 HLA-E TIMELESS RGCC SPIDR TBCD

Column: 13148_2019_717_MOESM15_ESM.csv--UCSC_RefGene_Name
Caption: both individually and combined, are summarized in Fig. 3 and presented in Additional files **15**  Table S13. Cell estimates precision using pickCompProbes and the references as published. (CSV 412 kb)
Genes (247): LRIG1 DIP2B MACC1 CHMP7 RGCC TIMELESS KRT36 CCDC146 CARS2 IDH2 HECW2 C2CD2L EIPR1 FRMD8 DCANP1 ART4 EXOC2 HERC2 XCL2 MCF2L2 MASTL CELSR1 GTF2E2 DYRK4 SRRM2 MVD PCYOX1 EIF4G3 CALR DAB2IP SLC4A1 RNASET2 TSGA13 ITPKB RCBTB1 MICAL2 SAMD8 MVB12B AREL1 PI3 C19orf38 SFT2D3 TRIO NPL CARD11 IFI44L UAP1L1 SLC9A9 ANKRD11 FAM120B ANKRD28 ARID5B ARL3 RTKN2 TNFRSF1A MYDGF TMEM87A PPM1F HK2 STAB2 IFIT1B CCL18 CD3E LRRC41 FAM20B TIGIT JARID2 BATF ZNF721 DHODH CD300E WDR20 GOLGA3 CD8A ANXA4 HACE1 GZMH CNP CD28 PLEK SFXN5 TNFAIP6 GALNT10 ARHGAP15 SPMIP4 SEMA5B CCNH MYO1D SIK2 RORA RGS6 ARG1 PER3 PRPSAP1 ERICH1 CTNNA1 GRK5 C11orf42 KLRB1 MRC2 ITGAX SRBD1 LGR4 RPS3A EFHD2 TG CDR2 PIEZO1 TRMT10C CCR1 LRP5 HDAC4 UACA XRCC5 PDE11A ACKR3 FCRLA LCN2 IL18RAP BAHCC1 MTSS1 AGK FADS3 PRKD3 ANKRD33B BTD FBXL4 SLC12A7 SH3PXD2B IQGAP2 TNS3 CHID1 NUDT3 DCP2 OLR1 ZC3H3 ZBTB12 XXYLT1 OXNAD1 FSIP1 PITPNM2 LPCAT1 MORC2 SYTL3 GALNS UBE2O SORL1 NLRC3 BLK ARHGAP31 SCN11A FASLG ACAD8 BASP1 ENO1 MTMR10 PYM1 ANKFY1 CHST15 PCK1 CDK19 KCMF1 ZFYVE21 LCN8 IL19 ZHX2 MAP3K14 CCDC57 SLC26A1 CD248 CNOT12 DIP2C ZNF496 CD226 ZFYVE28 TBPL1 TOP1MT PLD6 INPP5A AKNA DENND3 AXIN2 CHI3L1 EHD4 PHRF1 ACSM5 ZSWIM6 SBF1 JAK1 TNIP3 CPSF3 EPGN TSNARE1 EPHB3 ZBTB38 KLRD1 STK38L PDE4D PPP3CC ASCC1 CPEB3 HMGN4 D2HGDH IFNG PCSK5 TAP1 HEXA MFSD6 PLXND1 PANK4 KLF7 ZNF106 ARID3B LRRC74A RAB7A TPCN2 LYRM9 POU2F2 BCL6B FAR1 AP3S1 GNPTG PARP1 PRTFDC1 KIF13B ACTN4 C8orf58 SPIDR FKBPL RNF220 SLC27A1 CYRIA HAPSTR1 TTC9 ATP10A DPYSL2 SLFN13 CGNL1 CFAP45 ZNF589 INPP5J FGD2 ZFR2 TBCD SLC51A MAML1 CRTAM

Column: 13148_2019_717_MOESM7_ESM.csv--UCSC_RefGene_Name
Caption: resulted in the selection of a total number of probes ranging between 600 and **7**  Table S5. pickCompProbes reference library probes using raw Lin reference. (CSV 307 kb)
Genes (266): FARP1 GPAT4 PANK4 CXXC5 PARP1 TRIO SPOPL ZNF589 SF3B3 IDO2 CCNH CCL18 MVB12B RNF43 FSIP1 PAQR8 AKAP5 LRIG1 SKI UBE2O PPP3CC ELOC MANBA CD248 CRISPLD2 CCDC88C HSD11B1 FKBPL ITPKB DCP2 PHRF1 PYM1 UAP1L1 PRTFDC1 SYTL3 TRIM8 ANKFY1 WDR20 DIP2B RGS6 SFXN5 SHOC2 ZFPM1 ANXA4 EIPR1 IFNG CBS CARS2 PCYOX1 HPGDS SLC26A1 DCANP1 TSNARE1 C2CD2L JARID2 FLI1 KIF13B S100A11 SPOCK2 CHST15 TBPL1 KRT36 KIF26B LGR4 TRMT10C NAPB AKAP6 POU2F1 FCRLA PCNT ACAD8 PCSK5 TAP1 LCN2 TG SAMD8 CNOT11 LPCAT1 MYCBP MPO IQGAP2 COX4I2 PLXND1 PIEZO1 SLC4A1 PITPNM2 DHODH PRPSAP1 MRC2 FRMD8 SIK2 TNS3 SLC25A46 SLC51A D2HGDH SRBD1 FGFBP2 ITGB7 CACUL1 CARMIL1 TNFAIP6 LCN8 IDH2 CFAP45 ETNK1 ZSWIM6 IL18 SORL1 TIMELESS TPST2 GP9 GZMH FGD2 CHI3L1 IFI44L CARD11 BATF TIMP2 SPIDR FAM20B TNIP3 ARID5B CTNNA1 XCL2 NPL ZFR2 KLF7 SND1 HERC1 RPH3AL TIGIT DAPP1 JAK1 BCL6B CD160 CHMP7 ZC3H3 HACE1 NUDT3 BAMBI C19orf38 TOP1MT OXNAD1 STAB2 OTULIN LRP5 CALR GALNT10 ZFYVE21 ACTN4 CYRIA RUNX3 MYDGF ANKRD33B MED9 ACSM5 IFIT1B RORA KLRD1 RAB7A OLR1 SLC12A7 TTC9 JAZF1 KCMF1 VANGL1 IFNGR2 KLRB1 UACA B2M XXYLT1 SH3GL1 EXOC2 TBCD LAMC3 ANKRD28 RTKN2 RORC EPHB3 ARL3 MORC2 EHD4 RCBTB1 SFT2D3 PRKD3 SCN11A GNPTG MVD FBXL4 PLD6 GALNS IL18RAP DIP2C TMEM87A POU2F2 AREL1 ANKRD11 MAP3K14 HMGN4 FAR1 RGCC HTRA1 CDR2 HERC2 GTF2E2 BLK DENND3 ARHGAP18 SBF1 NR2C2 PCK1 LYRM9 CD28 MTSS1 ART4 ARHGAP31 FAM120B ARG1 BTD HAPSTR1 DYRK4 INPP5A CPSF3 TSGA13 CRTAM CCR1 MCF2L2 CD8A CPEB3 SLC9D1 BASP1 C11orf42 AUH HDAC4 ARID3B ASCC1 MICAL2 FASLG SEMA5B TNFRSF1A ATP10A CLIC4 ZBTB38 BAHCC1 ZFYVE28 ZBTB32 STING1 HECW2 ENO1 CCDC57 SLC27A1 ARHGAP15 HLA-DOB MASTL SLC25A12 PPM1F RIPK1 STK38L ZNF106 CELSR1 CNOT12 ERICH1 SH3PXD2B NANOG NLRC3 EIF4G3

Column: 13148_2019_717_MOESM6_ESM.csv--UCSC_RefGene_Name; 13148_2019_717_MOESM11_ESM.csv--UCSC_RefGene_Name
Caption: blood. This resulted in the selection of a total number of probes ranging between **6**  Table S4. pickCompProbes reference library probes using raw Gervin reference. (CSV 437 kb)
Genes (271): BASP1 JARID2 TBX21 ARHGAP18 EXOC2 MACC1 RNASET2 BTD AP3S1 CD226 KLF7 C19orf38 POLR2E UAP1L1 TOP1MT SIK2 TBCD CACUL1 POU2F2 GNB1 D2HGDH SH3GL1 CARMIL1 MFSD6 TSNARE1 ANKRD11 RGS6 ITGAX OLR1 SLC12A7 CD81 THBS1 IQGAP2 FOXN2 ARG1 SLC25A46 CAPN1 TRIO TRIM8 ZBTB38 ENO1 GTF2E2 TMEM87A ZC3H3 ZSWIM6 CCL18 PRKD3 JAK1 NPL EHD4 CPEB3 EPGN ZNF589 SFXN5 NUDT3 FOXP1 ARHGAP31 SYTL3 PER3 SPMIP4 IFNGR2 C8orf58 PANK4 PLXND1 SLC4A1 AEN CCNH ANKRD28 FKBPL LRP5 IL18 VSTM1 CCDC146 BAHCC1 CYTH3 ANKFY1 FYCO1 GALNS SLFN13 ZNF496 AGK TLCD4 B2M LCN8 ATP10A EPHB3 CFAP45 MASTL TG CD8A GZMH PAX5 CTNNA1 SFT2D3 KCTD10 EIF4G3 TIGIT ELOC PLD6 MICAL2 CALR ZFYVE28 DAB2IP ANKRD33B C11orf42 WDR20 KLRB1 FASLG UACA ARID3A RAB7A CHD7 CDK19 CHST15 TPCN2 ACTN4 PRPSAP1 IFNG NANOG PARP1 KIF13B SLC26A1 RNF44 RCBTB1 CNOT11 PCSK5 MTSS1 CCR1 LONRF1 INPP5A PPP3CC CGNL1 MTMR10 PPM1F SCN11A KRT36 DIP2B SLC27A1 NLRC3 KLRD1 HAPSTR1 PRRC2B ACKR3 ADORA2A PCNT DGKA WNK1 LRIG1 BATF INPP5J STK38L FGR RUNX3 TBPL1 RORC NFE2L3 RTKN2 DPYSL2 SRRM2 DCANP1 ANXA4 CNOT12 PCK1 ARHGAP45 BLK MAML2 TNS3 FAM20B CATSPERB FAM120B TIMELESS SLC51A AKNA MRC2 ACSM5 CYRIA RNF141 CNP WDR27 EIF3G ZNF106 CHID1 ART4 C1GALT1 ARID3B FBXL4 DGKZ IDH2 SRBD1 HDAC4 LYRM9 AIM2 TRMT10C SPOPL MAP3K14 DIP2C CAPZB STAB2 ITPKB ARL3 UBE2O FRMD8 XCL2 DYRK4 TNIP3 C2CD2L CXXC5 CD248 ASCC1 FAR1 CD19 XRCC5 LPCAT1 BIN3 SPIDR HERC2 ABHD18 LRRC74A FSIP1 SBF1 CARD11 ZFYVE21 CD300E MYO1D PRTFDC1 SF3B3 DHODH MAN1C1 AREL1 GALNT2 DCP2 AKAP6 CD28 RGCC ACAD8 CLIC4 LCP2 ZNF721 RASSF3 PITPNM2 DCHS1 EFHD2 ZBTB12 PIEZO1 KCMF1 ARHGAP15 MCF2L2 SH3PXD2B ERICH1 CARS2 CA6 ANTKMT DENND3 CS HEXA GTPBP1 CPSF3 RNF220 RORA LARP4B TNFAIP6 CEBPE SAMD8 KDM2B IGF1R IFT140 HMGN4 PHRF1 IFIT1B GNPTG CELSR1

Column: 13148_2019_717_MOESM10_ESM.csv--UCSC_RefGene_Name
Caption: counts. First, we applied the selection strategy used by pickCompProbes, which selects the top **10**  Table S8. pickCompProbes reference library probes using filtered Bakulski reference. (CSV 414 kb)
Genes (248): PPM1F MRC2 IDO2 CHMP7 PHRF1 SYTL3 ZSWIM6 RAB7A ZFYVE21 RNF220 TNFAIP6 TAP1 SRRM2 HECW2 JAK1 TBPL1 IQGAP2 PLD6 ZNF496 MICAL2 MASTL TNIP3 CCDC146 IL18RAP ZBTB12 TRIO LCN8 SNX29 IDH2 BAHCC1 RGCC CCL18 DAB2IP THBS1 GALNT10 JARID2 DCP2 DHODH ZFPM1 C8orf58 PCSK5 TNS3 ZBTB38 TPCN2 SPMIP4 TBCD PCYOX1 PYM1 DCANP1 ZC3H3 SLX9 BATF FAR1 UACA CD3E EIPR1 CD300E SLC51A TG SRBD1 CD8A SORL1 MAML1 ANKFY1 ZFR2 PI3 SFT2D3 IFI44L ACAD8 BCL6B ARG1 IFNG AGK HK2 CRTAM SFXN5 PITPNM2 ARHGAP31 STAB2 ACSM5 SEMA5B SIK2 RTKN2 HERC2 ADAM23 TIMELESS MAP3K14 CD28 FAM20B HMGN4 LGR4 KLRD1 ART4 SLC27A1 TOP1MT KRT36 ENO1 RCBTB1 CDR2 OLR1 LPCAT1 PPP3CC CDK19 HAPSTR1 FBXL4 SH3PXD2B EIF4G3 C2CD2L GALNS HACE1 ACKR3 SLC26A1 PRPSAP1 ENDOD1 DIP2B DIP2C FRMD8 AUH HEXA LRP5 TSNARE1 FSIP1 SAMD8 UBE2O TTC9 XXYLT1 IFIT1B ARID3B HLA-DOB HTRA1 ANKRD33B PLXND1 PIEZO1 CHID1 CARS2 PRKD3 ZNF106 POU2F2 PRKCH SLC25A33 KLRB1 ARHGAP15 TMEM87A SCN11A ID3 ANXA4 D2HGDH IL19 GZMH CGNL1 FKBPL PCK1 ITK XRCC5 FAM120B KCMF1 GML CNOT12 RGS6 ERICH1 UAP1L1 LCN2 OXNAD1 CFAP45 ARID5B MCF2L2 PARP1 SLC4A1 SLC12A7 PDE11A C19orf38 CHI3L1 CNP BLK CPSF3 EPHB3 SLC9A9 PDE4D FCRLA ZFYVE28 CARD11 PANK4 GNPTG AP3S1 GRK5 AXIN2 MVB12B CCNH DYRK4 DENND3 ITPKB RNASET2 XCL2 FGD2 CTNNA1 TIMP2 LYRM9 CYRIA LRRC74A MACC1 MFSD6 TRMT10C TIGIT NLRC3 LRIG1 TSGA13 PER3 KLF7 BTD ASCC1 DPYSL2 CALR ATP10A FASLG AREL1 MYO1D ZNF721 MTMR10 C11orf42 KIF13B CHST15 EHD4 FARP1 HDAC4 BASP1 CPEB3 STK38L SPIDR EXOC2 TNFRSF1A INPP5A ACTN4 NUDT3 MED9 MORC2 NPL ANKRD11 RORA CELSR1 ARL3 ANKH ANKRD28 CCDC57 MTSS1 WDR20 TXK CCR1 PRTFDC1

Column: 13148_2019_717_MOESM12_ESM.csv--UCSC_RefGene_Name
Caption: provided in additional information (Additional files 4, 5, 6, 7, 8, 9, 10, 11, **12**)  Table S10. pickCompProbes reference library probes using filtered Lin reference. (CSV 309 kb)
Genes (250): ARHGAP31 SLC27A1 FAM120B TOP1MT ASCC1 GPAT4 TRIM35 GNPTG CHST11 SLC4A1 PCSK5 RAB7A ZNF721 MED9 MICAL2 CNP SRFBP1 SLC9D1 LIAT1 MYCBP C19orf38 IQGAP2 CCL18 PCYOX1 ANKFY1 PER3 INPP5A HECW2 TLR1 IFI44L ACSM5 TSNARE1 FRMD8 ANKRD11 RANBP9 SORL1 EXOC2 RCBTB1 TMEM87A HLA-E SH3PXD2B PIEZO1 JARID2 HMGN4 OTULIN SCN11A CXXC5 ITGB7 ACTN4 ENO1 KIF13B MORC2 PPM1H BASP1 SEMA5B ARHGAP15 SYTL3 RORA MTSS1 ORMDL3 TG ZFPM1 FCRLA EHD4 CLN8 CCR1 SBF1 SIK2 TTC9 TIGIT CELSR1 DYRK4 FARP1 ART4 RTKN2 KRT36 NT5E GALNS PAQR8 LRIG1 IFNG FBRSL1 CNOT12 PPM1F NUDT3 MAP3K14 DENND3 ORAI1 DIP2C CHI3L1 CPEB3 ELOC RNF44 PPP3CC ANXA4 AEN TRRAP CPSF3 C2CD2L GTF2E2 SPIDR NQO2 POU2F2 ZFYVE28 BTD FSIP1 CD3E POU2F1 EIPR1 OLR1 HSD11B1 RGCC FKBPL UAP1L1 RNASET2 C11orf42 SRBD1 CD8A RGS6 ANKRD28 PRTFDC1 TBPL1 EPHB3 PITPNM2 SFXN5 ARID5B KCMF1 CD248 RNF43 BAMBI SLC39A1 ZBTB38 LGR4 STK38L CDR2 NPL CHMP7 BLK HAPSTR1 SFT2D3 ANTKMT PCNT PARP1 FAM20B RORC TBCD TRIO ARL3 CD28 ZFYVE21 D2HGDH PLD6 STAB2 HERC2 SLC26A2 ANKRD33B MYDGF FBXL4 ARID3B HDAC4 VANGL1 TRMT10C CFAP45 EIF4G3 DCP2 WDR20 LPCAT1 TSGA13 SLC26A1 AUH MCF2L2 HACE1 CARD11 IFIT1B GALNT10 DCANP1 MACC1 LCN2 ZC3H3 FBXL18 BATF CCNH MRC2 KLHL42 UBE2O PLAA CYTL1 DHODH KLRD1 AP3S1 OXNAD1 PI3 IDH2 FGFBP1 FASLG PASK ARG1 GZMH TRABD2A LCN8 TIMELESS HLA-DOB LAMC3 LRP5 DIP2B PYM1 PRPSAP1 CCDC57 FAR1 LBH ZFR2 CBS NLRC3 XXYLT1 PRRC2B BCL6B SLC12A7 TNS3 LRRC74A CARS2 JAK1 MASTL PRKD3 AHRR MANBA MVD CYRIA PHRF1 MVB12B KLF7 LYRM9 CHST15 ACAD8 MIF SH3GL1 ZNF106 AREL1 DOCK10 CALR CARMIL1 ATP10A HCN2 PLXND1 CLIC4 PCK1 ERICH1 KLRB1 SAMD8 TNFAIP8 TNFAIP6
